Source: Rummagene, which extracts columns of genes from supplementary tables. Genes are given as human symbols even where the study used another organism, and not in the table's order.

Genes (15): CAT, DOCK11, FBN2, FLVCR2, GAA, GCA, GGT1, GLYAT, GUCY2C, ITGA2B, QPCT, SFXN1, TBX1, TGM2, TSHZ1
Column: Data_Sheet_1.docx-3-Anticodon
Caption: that Atu_ph07 inhibits growth of its host after 2 h (Figure 1B; Supplementary Figure **S1A**)  Click here for additional data file

Paper: PMC6102473
